Paper: PMC8047328
Source: Rummagene, which extracts columns of genes from supplementary tables. Genes are given as human symbols even where the study used another organism, and not in the table's order.

Column: fimmu-12-641937.nxml--Target_mRNA
Caption: to be involved in regulating apoptosis-related proteins ( Table 3 ) and pathways ( **Table 4**)  Inactivation of apoptosis related pathway and miRNAs in OCPTENPTEN, APAF1PIK3R3METCAV1PI3K, p85S100A7Ras-MAPK pathwayJNK-1/c-Jun
Genes (5): CAV1 MET PIK3R3 PTEN S100A7
